Paper: PMC5409091
Source: Rummagene, which extracts columns of genes from supplementary tables. Genes are given as human symbols even where the study used another organism, and not in the table's order.

Column: ddw417_Supp.docx-1-Supplementary_Material_Table_S2_All_significant_eQTLs_q_0_05_and_associated_eGenes_detected_at_microarray_probe-level_with_conditional_and_colocalisation_results_3
Caption: We integrated the 39 SLE associated SNPs taken from our recent GWAS in Europeans (**Supplementary Material, Table S1**)  Click here for additional data file
Genes (22): ABHD6, BANK1, BCL2L15, BLK, CSK, FAM167A, IKZF2, IL12A, INCA1, IRF5, LYST, MPI, PDHB, RNF167, SCAMP5, SLU7, SPRED2, TCF7, TNPO3, UBE2L3, ULK3, WDFY4

Column: ddw417_Supp.docx-2-Supplementary_Material_Table_S3_All_significant_eQTLs_q_0_05_and_associated_eGenes_detected_at_RNA-Seq_gene-level_with_conditional_and_colocalisation_results_3
Caption: We integrated the 39 SLE associated SNPs taken from our recent GWAS in Europeans (**Supplementary Material, Table S1**)  Click here for additional data file
Genes (26): ABHD6, BANK1, BLK, CSK, DCLRE1B, DHCR7, FAM167A, FAM219B, HRAS, IL12A, IRF5, LYST, MPI, NADSYN1, PXK, RNH1, RPP14, SKP1, SLC15A4, SPRED2, TCF7, TMEM80, TNPO3, UBE2L3, UBE2Q2, ULK3

Column: ddw417_Supp.docx-3-Supplementary_Material_Table_S4_All_significant_eQTLs_q_0_05_and_associated_eGenes_detected_at_RNA-Seq_exon-level_with_conditional_and_colocalisation_results_3
Caption: We integrated the 39 SLE associated SNPs taken from our recent GWAS in Europeans (**Supplementary Material, Table S1**)  Click here for additional data file
Genes (78): ABHD6, ABTB2, AHCYL2, ANO9, APIP, ATP6V1F, BANK1, BCKDK, BCL2L15, BLK, CCDC69, CLEC16A, CSK, DCLRE1B, DEXI, DHCR7, EPS8L2, FAM167A, FAM219B, FCAMR, FDFT1, GSE1, HECTD4, HRAS, IFIH1, IFT80, IKZF1, IKZF2, IL10, IL12A, IL24, IMPDH1, IRF5, IRF8, JAZF1, KCP, KPNA4, LYST, MAGI3, MAPKAPK2, MPI, NAA25, NAB1, NADSYN1, NID1, NRF1, PDHB, PDHX, PHRF1, PPCDC, PPIL2, PRMT2IP, PSMB6, PTTG1, PXK, RASSF7, RNH1, RPP14, SCHIP1, SH2B3, SKP1, SLC15A4, SLC25A11, SMC4, SMO, SPRED2, STAT4, TCF7, TMEM80, TNFSF4, TNIP1, TNPO3, TRIM59, TSPAN33, UBE2L3, ULK3, WDFY4, XTBD1

Column: ddw417_Supp.docx-6-Supplementary_Material_Table_S7_Validation_of_candidate-causal_eQTLs_from_TwinsUK_exon-level_analysis_in_the_GTEx_whole-blood_cohort_1
Caption: We integrated the 39 SLE associated SNPs taken from our recent GWAS in Europeans (**Supplementary Material, Table S1**)  Click here for additional data file
Genes (15): ANO9, BANK1, BLK, CSK, FAM167A, HRAS, IRF7, MPI, NADSYN1, PXK, RNH1, RPP14, SCAMP2, TALDO1, UBE2L3

Column: ddw417_Supp.docx-7-Supplementary_Material_Table_S8_All_significant_asQTLs_q_0_05_and_associated_eGenes_detected_at_RNA-Seq_splice-junction_level_2
Caption: We integrated the 39 SLE associated SNPs taken from our recent GWAS in Europeans (**Supplementary Material, Table S1**)  Click here for additional data file
Genes (10): BLK, IKZF2, IRF5, NADSYN1, PHTF1, SKP1, STAT1, TCF7, ULK3, WDFY4
